Source: Rummagene, which extracts columns of genes from supplementary tables. Genes are given as human symbols even where the study used another organism, and not in the table's order.

Genes (61): ABCA9, ABCC11, ABCC12, ANO7, APOBEC1, APPL2, ASAH2, ASIC3, ATP10B, C1orf216, CBY2, CCDC17, CFAP251, CNBD2, COQ2, CYP1B1, DCLRE1A, DRC1, ENPP3, FAM151B, FCRL3, FIBCD1, FSCB, GLT8D1, GPATCH3, GPR151, GUCA1C, HTR2B, IDUA, KCNU1, KIAA1586, MRNIP, MSS51, MTERF1, MYO1A, MYOM2, OLFML1, OR10C1, OR13C8, OR51I1, PCK2, PON3, PRAMEF2, PTH2R, RAB36, ROPN1L, SACK1H, SERPINA10, SIGLEC1, SLC13A1, SLC22A11, SLC25A42, STARD6, SULT1C3, TAS2R3, TMPRSS12, TNFSF18, TRIM45, ZNF543, ZNF77, ZSWIM1
Column: pone.0128348.s002.xlsx-Sheet1-Gene
Caption: 64 snps fulfilled the criteria set up previous to the association test with hs-GH (**S2 Table**)  List of stop codon mutations fulfilling the criteria with the exception of association with hs-GH.Abbreviations: MAF, minor allele frequency. P is for association with hs-GH in a linear regression model adjusted for sex and age. Carriers—number of homozygous carriers for minor allele, heterozygous and homozygous carriers for major allele respectively. Mutation shows the effect of the mutation on the transcript.(XLSX)  Click here for additional data file

Paper: PMC4472854
